Source: Rummagene, which extracts columns of genes from supplementary tables. Genes are given as human symbols even where the study used another organism, and not in the table's order.

Genes (29): AKT1, ARID1A, ATM, BRAF, BRCA1, BRCA2, CCND1, CCNE1, CDKN1A, CDKN2A, CTNNB1, E2F3, EGFR, ERBB2, ERBB3, ERCC2, FGFR2, FGFR3, HRAS, KDM6A, KRAS, MDM2, NF1, PIK3CA, PTEN, RB1, TERT, TP53, TSC1
Column: DataSheet_3.xlsx-Pt_1-Unnamed_1
Caption: Click here for additional data file

Genes (5): ATM, CCNE1, NF1, TERT, TP53
Column: DataSheet_3.xlsx-Pt_2-Unnamed_1
Caption: Click here for additional data file

Genes (15): ARID1A, ATM, BRCA2, CDKN1A, CDKN2A, EGFR, ERBB2, ERBB3, ERCC2, FGFR3, HRAS, RB1, TERT, TP53, TSC1
Column: DataSheet_3.xlsx-Pt_3-Unnamed_1
Caption: Click here for additional data file

Genes (17): AKT1, ARID1A, ATM, BRAF, BRCA1, BRCA2, CCND1, ERBB2, ERCC2, FGFR2, KDM6A, NF1, PTEN, RB1, TERT, TP53, TSC1
Column: DataSheet_3.xlsx-Pt_4-Unnamed_1
Caption: Click here for additional data file

Genes (18): AKT1, ARID1A, ATM, BRCA1, BRCA2, CTNNB1, EGFR, ERBB2, ERBB3, ERCC2, FGFR3, KDM6A, NF1, PIK3CA, PTEN, RB1, TP53, TSC1
Column: DataSheet_3.xlsx-Pt_5-Unnamed_1
Caption: Click here for additional data file

Genes (17): ARID1A, ATM, BRAF, CDKN2A, E2F3, EGFR, FGFR2, FGFR3, KDM6A, MDM2, NF1, PIK3CA, PTEN, RB1, TERT, TP53, TSC1
Column: DataSheet_3.xlsx-Pt_6-Unnamed_1
Caption: Click here for additional data file

Paper: PMC10720633
